Paper: PMC9213610 (part 1 of 2)
Gene lists read by software from the paper's tables and supplementary files (Rummagene). Names were converted to human gene symbols, whatever the organism studied; row order is not kept.

Column: 11357_2022_569_MOESM1_ESM.xlsx-Table_S1_EWAS_of_Age_Opossum-SYMBOL
Caption: are associated with later aging, based on species and sample size (Fig. 6a, Table **S10**)  Supplementary file1 (XLSX 1700 KB)
Genes (820): RCC2, EVX2, ARMC1, HIVEP2, CFAP61, FAM241A, KAT6B, PRDM6, TRPS1, RNF19B, BHLHE22, MAPKAP1, RRAS, HAPSTR1, GSK3B, TNRC6A, NFIA, CDX2, SRSF3, ATXN2, ARL15, HAPLN1, THSD4, BACH2, TSC22D2, TXNDC11, PUM2, PTBP2, CDH22, TBCA, SOX6, VEGFA, RNF144B, ZBTB10, ADAMTS3, TSC2, ERI3, ARRDC3, CNNM2, ILRUN, NAV1, NRP2, JARID2, C8A, LARP1, NEUROD2, TANC2, ZNF516, ARID1A, GBF1, SERPINC1, CDH10, ST18, CPNE1, NPTN, ARFGEF2, RBM39, RGP1, ESRRG, MSMP, FAM76A, CACNA1E, NEUROD6, PPP3CB, MAT2B, KCTD16, PCNP, MAP3K20, ADGRL1, PLCB4, BCL11A, POU3F3, RRP15, NAGS, MED13L, LDB1, UPF1, HOXB7, UBAP2L, ASXL3, USP34, ACTRT3, ONECUT1, KCTD15, RHCG, PLK2, HIPK1, SKOR1, JADE1, PKNOX1, NTM, IL20RA, SLC35B3, AP3B1, CCN1, RANBP17, GALNT5, WWP2, CXXC4, ACACA, LRPPRC, EIF4E3, DNM1, METAP1D, PIK3CA, TFAP4, ADCY5, HMX2, SMAD4, ZNF521, FOXA2, RELCH, MSX2, BCL2L11, LDB2, ACTN4, PSMD7, RPS6KC1, ZSWIM4, ZNF143, MYO3B, ARMH1, ORC4, NBEA, BIRC6, DNPH1, MAP4K4, MEIOC, ARX, SOWAHA, NR1D1, PDCL, RSBN1, ZFPM2, AATF, AKTIP, CHD9, DDX6, STXBP5, SLC39A10, UPK2, CCDC171, HAT1, ADGRL2, ZNF821, PLEKHM3, ID4, CLRN2, FEZF2, EPHA3, METTL23, SCML4, RUNX2, IL20RB, ACBD6, TLE4, TPM3, SRSF5, BCL11B, SRF, ABCB6, ARSJ, WDPCP, ROCK1, SIX3, SRR, SLIT3, EHBP1, TNRC18, EPHA5, FAF1, DENND4B, TBX2, KCNN2, GPATCH2, FAM53C, PCK2, QTMAN, PPARGC1A, IRX2, AHDC1, HAO1, TAB3, TBX18, CSMD3, POLG2, PHKG1, POLA1, TENM2, ETS1, ZNF536, SP5, NIT1, ABCC5, MED1, YY1, GPHN, ILDR2, SRRM2, PBX3, PAFAH1B1, TMEM33, SALL1, DLG4, MRPS9, PHIP, NSD3, PRDM8, DHX35, CDCA7, CXXC5, WDR72, CLK4, WDR33, RFX3, ITGA1, MAP2K5, IRF1, BRD2, DEDD, C6orf62, ARB2A, FSHR, HOXD8, WDR20, MEF2C, YWHAE, PSD3, TMEM260, MTMR4, SNX2, SMAD7, SERTAD4, HNRNPU, NDST4, CLK1, DSCAM, ZFHX4, RBFOX3, KIF5C, MED13, URI1, RNF111, HDAC5, HNRNPDL, CNOT6L, FBXL17, TMEM39A, ADAMTS6, PRKCB, SETD3, DHX15, APH1A, CEP128, CNKSR2, CBX2, TRIM8, TBCC, INSM1, SMAD6, RHBDD3, DLL1, PROX1, CHRNG, SCN3A, KCTD3, IMMP1L, HABP2, MSL1, DNAJC16, GNB2, FAXDC2, ZEB2, SRSF4, PICALM, HNRNPK, MID1, PRRC2A, CRH, BCAS3, GPAT3, DKK2, RBBP5, RNF20, SETD2, KHDRBS2, FOSL2, PEBP1, CLCA2, MSRA, LRRC40, FNDC7, VEZF1, YAP1, KPNA3, GPBAR1, LRRC8D, VASH1, TNRC6C, ARID1B, PKHD1, BRINP3, CDKN2C, VRK1, MECOM, MYO18A, TBC1D20, PTPA, DPH6, C15orf61, CEP112, CDK5RAP3, NCOA2, C1orf146, ZNF710, EXOC6B, MBNL2, CDON, AKAP6, ZSWIM6, FBXO11, FBXL20, ST8SIA3, POLR2H, SOX4, ELAVL2, MSTN, NFIB, PURA, RYBP, SKOR2, MAX, CADM3, SMG7, DBX1, VTI1A, ZNF770, RIMS2, ZNF407, NR4A2, DICER1, ARRDC4, ERBB4, SOX13, ZC3H6, GPAT4, CLTC, ZBTB16, DDHD2, NOG, CTNNBL1, MIPOL1, PTGR3, TBL1XR1, PNRC1, WAPL, RING1, RMP64, LOXL4, SYT16, BARHL2, SMAD2, MDFIC2, GRHL2, UBR5, DALRD3, NCOR1, NR2F2, MVB12B, HIC1, NOL4, SF3B1, GATA6, CHN1, NCMAP, SH3GLB1, PAX6, ADAMTS15, TLE1, KLHL32, MYOG, GBA3, ZNF503, ATP5F1A, ARHGEF37, BTBD10, BMAL1, RGL1, LRRC8A, KLF7, EIF4A2, CADM1, ZBTB7B, FST, DNM3, TENT5B, SESTD1, NAA15, AP2S1, PSMC6, ZFHX3, GORASP2, PEX2, CASK, CHDH, DNMT3A, TOX3, PKDCC, CEP170, LMO4, ASS1, ZNF513, TSHZ1, HNF4G, PRDM2, CRISP2, WDR7, HEATR5A, OPCML, FAM131A, RTKN2, FOXP4, FBXW7, BMP6, PSMD14, SPI1, DCUN1D1, PAX2, UNC5D, CAMKMT, NPEPPS, C1D, EEFSEC, TBR1, OTP, PATZ1, RBM26, PDIK1L, MEX3C, CPEB4, FLI1, STRBP, CLYBL, GALNT16, GSC, ABCC4, SGSM2, NRGN, PRDM13, CNTRL, DSCAML1, NR2F1, ZNF703, TCF7L2, SPRY2, APBB1, SPRED1, ZNF423, LHX4, EXOC6, LMO1, OGDH, SLC29A3, CLEC3A, POU3F1, LCORL, VCL, NR2C2, NPAS2, TSHZ3, STAG1, NYX, CIRSR, WDR26, LINGO1, PPP2R2B, BIN3, REV3L, SRSF6, TACO1, SFPQ, EFNA4, PATL1, EGR3, POLG, GATA4, SMG1, TGFB2, ARID5B, ZNF219, ALPK1, TFAP2D, PRPF39, HECTD4, MTSS1, EIF4EBP3, DCAF5, PCDH1, OLFM1, CDC6, UGT2A1, LRBA, PCCA, FBXO33, EPHA7, CUX2, ZBTB20, ZNF462, HIF1AN, PAN3, PTP4A2, TMEM135, HNRNPR, FOXB1, RABGAP1L, PITPNC1, ZFR, TLE3, LRP1B, POU4F1, CNOT1, GTPBP2, RUNX1T1, DACH1, NFIX, SH3PXD2A, TSHZ2, ZSWIM8, EBF1, CPLX3, MED29, TBX3, ZIC5, MTX2, GSX1, TFAP2A, ARGLU1, FIGN, LRIT1, PIP5K1B, PLAG1, MADD, MMS22L, TMEM170A, TRIM13, ANXA2, INSM2, POU4F3, CTNNA2, RSF1, EPS15L1, MYO9A, KLHL5, HIPK3, ZFTRAF1, DPYD, CACNA1A, LRP12, RUFY1, MAFB, GMPPA, ATG4C, BRD9, EMX2, PHF12, SAT1, ZNF507, ERLIN2, PKNOX2, BLTP2, PBX1, F13A1, EIF4G2, GIGYF1, ZCCHC7, FOXO6, FGF14, TMEM63B, FOXN3, UBE2G1, SP9, TRPC1, HIVEP3, CLDN5, RBFOX1, MBD5, CBL, SYNGAP1, ZHX2, PIK3AP1, PBX2, HNRNPD, FLOT2, TIAM1, UNC5B, EPHA4, FGF8, GNA13, NFE2L1, IKBKE, ISL1, TNPO1, CLPX, COMTD1, FRMD5, DNAJC19, CDH8, TLK1, GPD2, OSBPL9, PPP4R3A, RNF34, NFE2L2, ZFP36L1, EFNB2, FBXW2, RALGAPA1, TENM4, GPS2, AP5M1, DIPK2B, YLPM1, MCTP1, UTP18, S100A13, TENM3, LRRTM2, LMX1A, PAXBP1, SH3GLB2, PHF21A, ZBTB8A, HOXB5, PCDH7, KLHL14, AZIN1, FHIP1B, CCNB1, DIAPH1, CREBZF, KIF11, ASF1A, OGA, SLITRK1, ZNF217, SH3GL2, IRF2BP1, PHC2, HHIP, ANKRD13A, PTPRG, LSAMP, SPEN, PAX1, SMURF1, CPEB2, TRIP12, KIZ, MCM7, SATB2, TGFB3, MEIS1, CETN3, XPO7, VPS13B, GPR143, LZTS2, STRN4, ENPEP, ZPLD1, DYNLRB2, MAB21L2, POU6F2, SMAP1, NEK7, NEK6, ACVR2A, ERG28, VAX1, HP1BP3, PTPRD, DENND1A, BRD10, ARID4A, HTATIP2, NCKAP1, SALL3, HS3ST1, PCBD2, FAM217A, SREK1, SPATA17, PLPPR3, MAF, RORA, NR2E1, UBLCP1, ACTRT2, FXYD6, TP53BP1, ERP44, SLIT1, CTNND1, CCDC90B, HMX3, TCF4, FAM13B, XBP1, IRX4, SON, TANK, OLA1, TCERG1, FOXF2, ZIC1, LENEP, MSI2, ERC2, TCF12, GRAMD1B, ARHGEF10L, EBF2, ARAP3, PPM1G, SPTAN1, BNC2, SNX11, UBE3A, SHC1, SHTN1, HERC1, BCOR, CTIF, NIPBL, MEIS2, AKT3, ING1, METTL9, KBTBD12, CHD3, TOX, PKIA, RBM5, SETBP1, ONECUT2, WASF2, COL5A2, CDC14A, RAB32, MSANTD2, ADCY4, NPAS3, RAB6A, SYNE1, HOXB3, ARHGAP15, PIP4K2B, CACHD1, MARCHF6, HOXD11, ECH1, FUS, TRIQK, PI4KB, GSE1, BCL9, BTRC, RARA, ZNF608, EGLN2, MPPED2, INTS6, THTPA, FAM110B, HNF4A, EFCAB7, MBIP, TBX4, RAB11FIP2, EXT1, MFN1, NLGN1, NKX2-3, NOVA1, CSDE1, PTPRE, NPR2, NKX2-1, DIAPH3, PPP4R1, CHCT1, RERE, BAZ2B, SLC6A17, RNF182, NEO1, SSBP2, NFAT5, LDB3, RYR2, EN1, FANCL, ZBTB18, FAM181A, AP1G1, KLF12, E2F3, ADK, ANKRD10, AIG1, MN1, LMX1B, ACIN1, SUPT16H, PLCL1, SOX9, SORL1, RREB1, DLX2, DIPK2A

Column: 11357_2022_569_MOESM1_ESM.xlsx-Table_S3_dev_Op_vs_Mouse_Tail-SYMBOL
Caption: are associated with later aging, based on species and sample size (Fig. 6a, Table **S10**)  Supplementary file1 (XLSX 1700 KB)
Genes (477): RPS6KC1, NBEA, BCAS3, DYNC1I2, SALL2, EXT1, EMSY, VANGL2, RARA, NSMF, NPR2, NFIX, STAP1, RSBN1, LMO1, BACH2, CNOT1, SMARCE1, ARB2A, GPAT4, ASCC3, TENT5B, FBXW7, SON, FBXO33, TBR1, EHBP1, TBX19, ATXN2, SMARCA2, MCM7, GRIA4, TFAP2D, PHF21A, SHC1, WDR26, RMP64, AGO3, EIF4G3, BIRC6, KAT6B, MAP2K5, NTRK3, DMRT1, PRRX1, CCDC93, ASS1, STX6, CPEB2, RET, G3BP2, ASAP1, KPNA3, SNX9, MLIP, BARHL2, RBM39, BTBD3, ONECUT2, AKT3, PRRC2B, PPARGC1A, ADGRL3, ABI2, ATXN7L3, RECK, BIN3, RHOT1, NKTR, FLI1, TOX3, PURA, CNNM2, SRRM2, PKNOX2, RNF114, PAQR3, PTPRD, IRF1, BTBD9, TSHZ3, ESRRG, DSCAML1, SPTBN1, NR2F2, ERC2, PDE4D, NPAS3, KLHL24, VEGFA, KLHL5, PAX3, LINGO1, ZBTB18, RNF19A, ARHGAP23, NEK7, ANKFN1, PINX1, POU4F3, CLPX, TAB2, PAX5, EEFSEC, C1QL1, SDK2, PTCH1, STRBP, EIF3H, TMEM183A, LHX4, RBFOX1, IMMP1L, WNT11, FIGN, CACNA1E, FOXJ3, CUX1, VPS18, NIT1, CACHD1, FBXW4, DHX15, ARRDC3, LIN52, AP1G1, NRG2, PTBP2, VPS13B, CLINT1, FOXP4, MAFB, HAO1, NFIB, RORA, ACIN1, HTATIP2, LZTS1, CCDC88A, ZNF703, BMP4, APBA1, CCAR1, ZNF462, TNC, MYO18A, SORL1, MRPS22, HNRNPK, LEF1, SETD5, PLEKHM3, VAX1, ZIC2, TMEM161B, MITF, CLCN3, SLC4A10, QKI, MAPKAP1, BCL9, PAN3, PATZ1, NHEJ1, BNC2, CLPB, OTOF, NEO1, FOXG1, MMP24, ZSWIM6, AP5M1, ZFPM2, AFG1L, TANC2, COMTD1, CCN1, CCSER2, OSBPL9, HABP2, CDK8, BTBD10, SRSF6, ENTPD7, SLC4A3, FHIP1B, SS18, JAG1, CREBRF, PRDM13, TLE3, RIMS2, HNRNPR, CKAP5, SLC14A2, TRPS1, SYT6, MSL1, BRD10, ZCCHC7, LRP4, SIM1, WASF3, ODF2, HOXD11, PAQR9, MVB12B, ARX, PLK2, PBX3, ZBTB20, R3HDM1, ACTN4, ZNF407, RNF19B, SLC10A7, TMCC1, NR6A1, SPTAN1, TOX, NRP2, ARIH1, PTBP3, MEIS1, GTPBP2, SNX2, SMG7, BCOR, ZFHX4, SNX17, MEMO1, UCHL3, INO80D, CNOT6L, RAB11A, EMX2, TFAP2A, DENND1A, TFAP2B, PDLIM5, BTRC, CXXC5, OPCML, MARK2, ESRRB, ZFHX3, GRHL2, NCAM1, SP9, PRDM1, SNRPA1, VIRMA, KCNC4, GSX2, RPGRIP1L, ZNF423, DLL1, FYN, PRUNE2, MPPED2, ADK, TLE4, PABPC1L, DACH1, CADM1, MEIS2, LDB3, FANCL, SKAP1, ARGLU1, RELCH, ACACA, LMO4, KPNA6, TSHZ2, PRKD1, EBF2, HELT, METAP1D, DCAF6, CAMKMT, MECOM, SMAD7, SATB2, ELFN1, SLIT2, RUFY3, SOX4, PHLDB1, LRPPRC, SOX14, NIPBL, PARVA, GDF5, SRF, PLXNA2, TNPO1, RAPGEF2, MSI2, TSC2, KCTD15, FGFR2, MAPK14, EPHA5, CDC42BPA, AKAP6, GPHN, TCF7L2, EIF4G2, SOX6, PRRC2A, SRBD1, KLF7, EMC4, FTO, ZEB2, NR4A3, NRARP, SPMIP7, NUP93, ARHGAP15, PEX14, SAMD4A, TIAM1, STAT3, ADAMTS6, RANBP17, GSX1, SKOR2, CELF3, MCU, SGIP1, AKTIP, VTI1A, PHC2, AP3B1, PPFIA4, CFAP61, ELAVL1, PPP3CB, NOG, TBX2, EFNA5, UNC5B, CHIC2, EN1, OGDH, ROBO1, TNRC6C, ZFR, MBNL2, ZNF521, MSANTD2, POLG, KALRN, CARM1, CTNND1, OTP, SP5, DLX1, EBF1, KDM3B, HNF4A, PAX2, MOSMO, AP1AR, DDX25, POU3F3, ACVR2A, SF3B1, MN1, SNAP25, WDR7, AATF, CLASP1, FAM181A, MID1, CAMK2G, GSK3B, TENM4, CHD7, DDHD2, MGAT5B, SPRED2, TENM2, ADNP, PROX1, ZNF536, MAP3K20, JAG2, FAM120A, CCDC39, OGA, DROSHA, TLE1, OXR1, BCL11A, EIF4E3, MBTPS1, PBX1, JPH4, NR4A2, SPRY4, GALNT1, EML5, SULF1, RGS7, NUP214, MEF2C, ERI3, SIX1, RWDD3, CEP112, RFX3, PTPRM, ARID5A, PAPOLG, PCDH7, USP34, FOXB1, CCDC171, NFIA, ADAMTS5, MAGI1, PPP4R3A, HOXB5, FAR1, SLC35B3, TCF12, ZNF608, RBM5, TMTC4, FGFR1, PKHD1, NHLH2, NFE2L1, ABLIM1, STRIP1, FAF1, RORB, LRP1B, FAM78B, POU3F1, TCF4, QTMAN, DPP4, DPYD, BRPF3, TSHZ1, MRPS9, LRBA, TENM3, DLL4, FBN1, HDAC5, CELSR2, PUM2, NSD1, HOXB3, XPO7, MAP4K4, SPATA17, ACTN1, OLA1, IRX4, ZBTB16, PDSS2, CTIF, KIZ, ANGPTL7, GLYR1, TMEM260, POLA1, EVX2, DNM3, IER5L, ADGRV1

Column: 11357_2022_569_MOESM1_ESM.xlsx-Table_S4_dev_Op_vs_Mouse_liver-SYMBOL
Caption: are associated with later aging, based on species and sample size (Fig. 6a, Table **S10**)  Supplementary file1 (XLSX 1700 KB)
Genes (533): CACNA1E, RIMS3, DDX39B, VCPIP1, CADM1, TNRC6C, RUNX1T1, IKZF1, SPEN, OGA, EBF1, GDAP2, SULF1, SATB2, SF3B1, XBP1, SHF, PPARG, DPF3, AHDC1, HOXB3, PBX3, ZBTB7B, NCOR1, BCAS3, LMX1B, EXOC5, BCL9L, TMEM183A, ABLIM1, ASXL1, IFT43, NKX2-1, LGI2, TAF5, ESRRG, RABGAP1L, RGL1, RELCH, SALL3, VTI1A, LRRC7, LDB3, CEP112, MBNL2, SON, PTGR3, GPHN, NFE2L1, ZNF407, TMEFF2, FN1, FNBP4, LIN52, TBR1, NR2F2, PNN, NPTN, AATF, NEO1, EIF4G2, ARIH1, TCF7L2, SNX25, FRYL, FERMT2, NKX2-3, CDH22, CSNK1G2, RGL2, SH3GLB2, SETD5, ZNF608, OLA1, CEP128, BIRC6, PKHD1, NEUROG2, CFAP61, SMURF2, ABL2, GSX1, BCOR, TSC22D2, S1PR3, CNNM2, B3GAT1, ACTN4, ZFP64, SLC7A14, PRDM6, ETF1, FAM219A, SNX17, ARHGAP35, PACS2, POU3F3, KIRREL3, ANAPC7, ILF3, RGS7BP, RPN2, BARHL1, ZNF532, PTBP2, TRPS1, PLAG1, CBFB, MEGF11, SUPT6H, RARA, MAFA, CHD9, DHX15, HNRNPK, HOXB5, MCTP2, FAR1, LRRC8D, SCUBE3, TENT5B, MAP4K4, ZFHX3, CPEB4, PPP4R3A, KCTD15, AKT3, KCNN2, ZNF292, ARRDC3, UBAP1, MIB1, PPP1R21, RBM6, STARD10, DLL4, LHX9, VANGL2, TLE1, PRPF3, UBE2K, NTM, RNF34, FAM222A, MFN1, LMO1, LGI1, KLF7, CHD3, ASS1, PGS1, TCF4, TSHZ3, GPATCH8, NCOA1, DDX25, SRRM2, ARID1A, PARP6, ZNF423, SLC12A3, SRSF5, CDON, PPM1E, COL1A1, NIPBL, UBR2, NCOA5, SMG7, LRP4, PDSS2, RALGAPA1, RBFOX1, OSBP2, EMX2, MAPKAP1, NAV1, TSHZ2, MAP3K7, ZNF462, CXXC5, RBM5, MSI2, TPM1, FAT3, WDR26, CAMK2G, CLPB, BAZ2B, FGF17, GLYR1, EHBP1, TANC2, CHD7, FGFR2, NFIB, PATZ1, HNRNPR, RBM39, POLL, HOXB9, TENM4, MEIS1, BTRC, HAO1, PEX14, EGR3, MPPED2, FOXO6, RYR3, ZFHX2, SNCB, BCL11A, FAF1, ERG, INPP4B, FGF9, NBEA, HOXD8, CLTC, E2F3, ANKS1A, EEFSEC, RAB11A, LRBA, PRRC2A, PRRC2B, ZNF521, PROX1, MYO1D, EFTUD2, ZSWIM6, CHIC2, TAB2, NPR2, DIAPH1, SOCS3, TLE4, EPHA5, MITF, MCU, PRRX1, HIPK1, ACACA, SLC20A1, ZNF644, FBXW8, JARID2, ARID5A, CDKN2C, NAV2, TAOK2, MSL2, SS18, IL1RAPL1, WASF3, PPP1R8, SHC1, TBX2, ARID3C, ZNF827, HHIP, PRPF39, NFIX, HIPK3, KAT6B, CDC42, SMAD6, AGBL5, LMO4, ZEB2, DAPK1, FTO, CNTROB, IMMP1L, WASF2, TRNAU1AP, ASXL3, ANXA6, KCNQ3, SLIT2, CSDE1, ID4, PLPP4, INSM1, RAB6A, MADD, PCSK5, ADAMTS6, TBX18, ZNF207, DPH6, TSC22D1, MIPOL1, ARL15, SIK3, RSRC1, IPO11, MVB12B, SYNGAP1, TNIK, PAX5, CDH8, PKDCC, GBF1, OSTM1, TMCC1, ZCCHC7, TRIM8, PAM, ARB2A, MAP2K5, PPIP5K2, TNRC6A, DDHD1, FIGN, ZIC5, PAN3, SBF2, ATG13, ZHX2, POU6F2, GALNT16, NAA30, SIX3, MRTFB, CNOT6L, HNF4A, CREBZF, TBCA, IRX3, RBFOX3, KCNC4, TRPC1, GAS1, FUS, BLTP2, DACH1, DAZAP1, GSK3B, FBXO30, PAFAH1B1, ONECUT2, ADK, OTOF, ETS1, SLIT1, DYNC1I2, HMBOX1, NPAS3, UBAP2L, SLC39A10, MAGI1, TJP1, STXBP5L, XKR6, MRPS9, NR5A2, TRPM3, POU3F2, BNC2, DNAJC16, LRP1B, PCDH7, ZBTB20, CLINT1, EIF3A, TFAP2A, DNAJB5, PBRM1, SP3, EN1, ONECUT1, OGDH, MSX1, GREB1L, MSRA, NHLH2, PIPOX, NFIA, GFI1, UNC80, VPS13D, TNKS, PAX2, BARHL2, WDR20, SOCS7, NHSL1, SELENOS, FAM184A, ZIC2, CUX1, TRPC3, GRIA1, MSANTD2, KIAA0319L, LRPPRC, TENM3, TCERG1, ZNF513, DPP4, AGO1, SMAD2, SKAP1, CEP120, HNRNPH3, DLX1, EXOC7, CLK1, RORA, NR1D1, WDR59, RUFY3, PTCH1, WNT3, FBXL17, PBX1, PPP2R2B, ARX, ERI3, GOLGB1, BIN1, DENND1B, CAMTA2, DKK2, KAT6A, PTPRD, MTSS1, NEB, QTMAN, MAP3K20, MAF, ELAVL2, EPHB2, EXOC6B, ZNF536, TOP1, ADGRL2, NAA25, TAOK1, TMEM33, BHLHE22, PAX6, PRUNE2, ANKRD17, CLYBL, EIF3H, FLOT2, RPS6KC1, ZBTB16, DAB2, DCAF7, NEK7, CPEB3, NCKAP1, PURA, RHOBTB2, FOXJ3, ABI2, HYCC2, TRIP12, DDX31, ADAMTS5, TSHZ1, DNAJA4, DENND1A, OTP, FEZF2, POGZ, SLMAP, HNRNPLL, FAM120A, VRK1, PRDM8, EVX2, PREX1, NRARP, CLIP1, PHF21A, DAB2IP, ARID4A, TMEM161B, TLX3, C1QL1, ATOSA, GIGYF2, HOXB2, ZBTB18, CTNND1, BACH2, PTBP3, DCUN1D1, AP3B1, CAMKMT, RUNX2, RPN1, FOXL2, TRPM1, XPO1, PHLPP2, PRKCB, GSX2, RREB1, KCNJ3, MEIS2, KIZ, DSCAM, KIF2A, GGNBP2, PIKFYVE, SPAG9, MAPRE3, CASR, CRH, INTS6, TRIM9, NR2F1, PRKAA2, UNC79, PHC2, TGFB3, SPEG, OBI1, PCCA, FOXN3, CCDC93, NPEPPS, PPP2R5E, GPAT4, MECOM, TANK, FBXO33

Column: 11357_2022_569_MOESM1_ESM.xlsx-Table_S5_dev_Op_vs_Mouse_ear-SYMBOL
Caption: are associated with later aging, based on species and sample size (Fig. 6a, Table **S10**)  Supplementary file1 (XLSX 1700 KB)
Genes (600): CLTA, CHD3, NFE2L1, FAM78B, HIVEP3, CHIC2, MYO3B, RNF20, FNBP4, CMIP, PBX1, PPP3CB, ZNF148, ZNF821, TSC22D1, SMURF2, TNRC6C, HAT1, FAF1, FOXP4, CREBRF, NKTR, GLIS3, CSNK1G2, SLC12A3, ZBTB18, SIK3, POU3F2, TLN2, ZNF516, PURA, FUBP3, CTDSPL2, CDKN2C, RARA, TENM2, PPP4R3A, SLITRK3, HEATR5A, TBR1, PCNP, RGS7BP, WDR7, CIT, BIN3, ADAMTS6, ONECUT1, SRRM2, SSBP2, HINFP, PAX3, HNF4A, PAPPA2, KLF7, IQSEC1, MACF1, CPEB4, TOX3, PIAS1, FAM53A, VTI1A, NSD3, GBX2, DNM3, IRX1, UNC5C, MEF2D, GPHN, NR2F1, EIF4G2, CUX1, CDH18, GORAB, RSRC1, GPCPD1, DDHD2, PTPRA, CDC42, FTO, GREB1L, HTR1B, LMO1, FMNL1, TMEM33, NR2F2, NKX2-2, SCUBE3, FBXL17, DENND1A, ZNF423, ABI2, EPC2, NR5A2, ST18, MED13L, PHF21A, SOX4, NFIA, MAPKAP1, RMP64, NRG1, PLXNA2, NFIX, PNN, RBM6, POLA1, TAOK2, CLK1, FLI1, NCKAP1, DBX1, TPP2, IRX4, CEP128, PUM2, STAG1, PRKCB, GABRB2, CDC14A, GAS1, R3HDM1, IKZF1, FIGN, EEFSEC, AGO3, GPAT3, AMPD3, FGFR2, PPARG, DMRT1, EMX2, WDR26, HNRNPDL, DLX1, SFPQ, ZIC1, PAX5, VPS18, SAT1, PEX14, MIB1, PHLDB1, TRPC1, HMGXB3, AGO1, CRIM1, KLHL14, MRPS9, AP2B1, SLC22A15, SCAMP3, PINX1, NAV2, CLTC, MAP3K1, WNT3, PNISR, GSX2, HOXD10, MAPKAPK5, SMG1, TPM2, ZNF532, OTP, SPRY2, TBX18, HECTD4, ELAVL2, NEUROD2, AP3B1, RAPGEF4, DACH1, ZNF703, NEO1, TRIM8, ENTPD7, ACACA, HECW2, DHX15, TPBG, UNC80, LUC7L3, ZSWIM8, DLL4, MAP3K20, SOX6, PAX1, TRPS1, NIPBL, KAT6B, POU3F3, ZNF521, FAM222A, SNCB, ZFHX3, PHC3, EVX2, FOSL2, ARID1A, MECOM, FBXW8, E2F3, DSCAM, CNOT1, KANSL1, PLPPR3, DCAKD, WWP2, NFIB, ERI3, GSC, GFRA2, KLHL24, EGLN2, CDH8, TNIK, SH3PXD2A, TSHZ2, RHCG, RUNX1T1, SPTAN1, RALGPS1, MAP4K4, ACTN4, PKHD1, RNF19B, CDK8, NCAM1, RALGAPA1, FOXG1, NIT1, UBE3A, CHN1, AGBL5, MCTP1, BCAS3, APBB1, CARM1, PAQR9, TFAP2A, FOXJ3, MOSMO, ESRRG, POU4F3, HOXB3, POU3F1, CFAP61, PKNOX2, SAMD4A, PRRC2C, MGA, ADAMTSL1, TBX2, FBRSL1, ZNF536, LINGO1, POU6F2, GOT1, CDH7, ZBTB35, PKDCC, RBM39, RAB11FIP2, MSL1, QRICH1, BARHL1, TCF7L2, PTCH1, FBXW4, SLIT2, PUM1, HOXB5, KALRN, TRMT6, DDX39B, RFX3, ZFPM2, KCTD16, IFT43, AP1G1, SKOR1, CTNNBL1, AP5M1, EPHA4, KCMF1, RNF10, ARMC8, TMEM39A, ARRDC3, MPPED2, TFAP2B, KIZ, ARHGAP35, MEIS2, ZFTRAF1, SETD5, LMO4, GTPBP2, SCRT2, ZFP36L1, PRICKLE2, METAP1D, PATZ1, SYNGAP1, ZFHX4, PTPRD, ATOSA, DNAJB5, SORL1, CCDC171, DAZAP1, SOCS3, AATF, PRPF3, CSNK1G1, PAX2, GRAMD1B, BTRC, ZNF644, CAMK2G, THTPA, FLOT2, BAZ2B, DCAF6, NCOR1, HNRNPK, FGF8, ATXN2, SKAP1, MSANTD2, TBCA, NEK7, HECTD1, MVB12B, YTHDF1, KCNQ3, TSHZ1, ZSWIM6, MINK1, TLE4, ARB2A, PSMD14, XBP1, TCERG1, TCF12, NHLH2, SF3B1, GRIA1, NR4A2, PCM1, OLFM1, STXBP5L, IRX3, CADM1, NFAT5, FRYL, NR2C2, TPST1, NR2E1, CDC50A, NEDD4L, S1PR3, MN1, CDK5RAP3, PAN3, NSD1, OPCML, ANKRD44, RPS6KC1, LDB3, TLE1, ADGRL2, PDLIM7, PRRX1, RBM46, RORB, C6orf62, APBA1, RORA, MSI2, BCOR, NOL4L, CPNE1, TLX1, ID4, RAPGEF2, BRD10, CCDC25, TENM4, UBR5, PRRC2A, USP34, EBF2, ACSS2, QTMAN, KAT6A, FOXA2, NPTN, SP5, TNRC6A, NKX3-2, SNX17, MSRA, NSMF, ZBTB7B, VPS54, HIPK1, FEZF2, SRSF5, ARID5A, ERC2, MAF, BCL11A, VRK1, SLIT3, ARHGAP15, UBTF, NRP2, MCU, PCCA, MTMR4, SNX24, QKI, ZCCHC7, SON, PHF12, ANTXR2, NEB, MEF2C, HHIP, USP7, OLA1, GALNT3, RAB2A, PGS1, TANK, PHC2, PRDM13, UNK, BTBD9, CACNA1A, KLF12, PPIP5K2, SLIT1, ZEB2, EPHA5, PEA15, TMEM260, XPO7, HOXD9, TSHZ3, MTA3, RSBN1, MAFB, BRD2, FUS, BMP4, GSK3B, SPRED1, COL5A1, ZNF407, SATB2, NR6A1, ADGRL4, SYT14, TLE3, DAPK1, FBXO11, MEIS1, SPEN, ACBD6, OSTM1, BHLHE22, MYCBP2, ISL1, MAPK10, PICALM, CLINT1, CAMKMT, MAST4, NDUFAF2, NRARP, AKT3, ZC3H12A, SP9, MAGI1, EMSY, LDB1, EHBP1, EGR3, CTNND1, UBAP1, PRKAA2, TENM3, CACHD1, SRBD1, ERCC6, ANKRD11, BRPF1, RRM1, ZBTB16, EFTUD2, DOCK9, CRH, GRHL2, ZNF462, BNC2, EBF1, RANBP17, RPN2, LZTS1, PBX3, TASOR, DIAPH1, JARID2, NOG, CDON, IRX5, HAPSTR1, ZBTB20, RAD54B, PRRC2B, TCF4, FAM169A, FAM184A, EN1, CDH22, HNRNPH3, NPEPPS, ZNF609, IRF1, ATP6V0A1, TOX, FERMT2, VIRMA, MAP2K5, RUFY3, SETBP1, BLTP2, KBTBD12, ZNF326, DMBX1, ONECUT2, KCNC1, TTBK2, FBXL5, MVK, CNOT6L, LTBP1, COMTD1, POU4F1, ROBO2, DNM1, UBE2Z, BARHL2, POLL, ARX, CELF3, ARK2C, ERBB4, TBX4, NR4A3, MBNL2, SMYD2, PTBP3, DLL1, TTC9B, EIF4G3, PTPRM, CCDC88A, INO80, LRBA, AFG1L, RHOT1, RABGAP1L, LHX9, KCTD15, NLK, TMCC1, SCAPER, BACH2, NPAS3, ZBTB43, PLPPR1, PLEKHM3, ARGLU1, NTM, MED13, CNTN4, GPAT4, HIC1, HOXD11, PAX6, MAPRE3, SIX3, HOXB9, ASCC3, VCL, DYNC1I2, ANAPC5
